Paper: PMC3235573
Source: Rummagene, which extracts columns of genes from supplementary tables. Genes are given as human symbols even where the study used another organism, and not in the table's order.

Column: GRP2011-810939.nxml--TLRs
Caption: TLR1, 2, 4, 5, 6, 11, and 12, which are present at plasma membrane (**Table 1**)  TLR signaling affecting the immunopathogenesis of HBV infectionTLR1TLR2TLR3TLR4TLR5TLR6TLR7TLR8TLR9TLR11TLR12TLR13
Genes (9): TLR2 TLR9 TLR6 TLR4 TLR7 TLR8 TLR5 TLR1 TLR3
